Paper: PMC5537299
Source: Rummagene, which extracts columns of genes from supplementary tables. Genes are given as human symbols even where the study used another organism, and not in the table's order.

Column: 41598_2017_Article_7250.nxml--Protein
Caption: of TLR4 has nothing peculiar in its aminoacid sequence (Fig. 5A). All TLRs have **1**  Hydrophobic properties of TLR juxtamembrane regionsTLR4 TMTLR4 TIRTLR4 HRTLR1cTLR2TLR3TLR5TLR6TLR7TLR8TLR9TLR10EGFR JMAdHER2 JMA
Genes (9): TLR1, TLR10, TLR2, TLR3, TLR5, TLR6, TLR7, TLR8, TLR9
